Paper: PMC5652769
Source: Rummagene, which extracts columns of genes from supplementary tables. Genes are given as human symbols even where the study used another organism, and not in the table's order.

Column: oncotarget-08-77137.nxml--Unnamed_1
Caption: correlates with poor relapse-free survival in ERα positive breast cancer patient groups of GSE 7**3**  estrogen signaling related genes changed by SHARPIN knockdownATF2CCND1CREB1ESR1HSD17B14KRASNRASCARM1CDK8GTF2H1HDAC3HNRNPDMED1NR3C1RBFOX2SRA1TAF9TAF11TAF13CDK2CDKN1ACDKN1BE2F4E2F6MYC
Genes (25): ATF2, CARM1, CCND1, CDK2, CDK8, CDKN1A, CDKN1B, CREB1, E2F4, E2F6, ESR1, GTF2H1, HDAC3, HNRNPD, HSD17B14, KRAS, MED1, MYC, NR3C1, NRAS, RBFOX2, SRA1, TAF11, TAF13, TAF9
